Paper: PMC8358025
Gene lists read by software from the paper's tables and supplementary files (Rummagene). Names were converted to human gene symbols, whatever the organism studied; row order is not kept.

Column: 41598_2021_95789_MOESM1_ESM.docx-0-Gene
Caption: Jose, CA, USA. The primer sequences used for PCR are shown in Supplementary Table **1**  Supplementary Information 1
Genes (9): ACAN, EFR3B, HOXC4, IL17RB, NUGGC, RTP4, SLC18A2, SOX13, SOX4

Column: 41598_2021_95789_MOESM1_ESM.docx-1-Sample_ID
Caption: Jose, CA, USA. The primer sequences used for PCR are shown in Supplementary Table **1**  Supplementary Information 1
Genes (5): HDAC2, HDAC3, MT-ND1, MT-ND2, MT-ND3
